Paper: PMC3386243
Gene lists read by software from the paper's tables and supplementary files (Rummagene). Names were converted to human gene symbols, whatever the organism studied; row order is not kept.

Column: ppat.1002761.s013.xls-Feuil1-Symbol
Caption: E2 targets were enriched in proteins involved in ubiquitination (table 2 and **table S9**)  Ubiquitination family. Interaction scoring obtained by HT-GPCA.(XLS)  Click here for additional data file
Genes (16): FBXO22, SKP2, UBE2K, SPOP, WWP2, CDC20, DERL2, POMP, UBA1, PIAS4, PIAS1, CASP8, CDH1, PSMA2, BTBD1, HUWE1

Column: ppat.1002761.s014.xls-Feuil1-Symbol
Caption: from the HT-GPCA dataset as a functional family targeted by E2 (table 2 and **table S10**)  Intracellular transport family. Interaction scoring obtained by HT-GPCA.(XLS)  Click here for additional data file
Genes (15): PDIA4, VPS52, CLTA, TOB1, TP53, GGA1, KIF20A, MAP1S, DERL2, VPS39, RAB3IP, NRBP1, LYST, SCYL1, BCL2L1

Column: ppat.1002761.s011.xls-Feuil1-Symbol
Caption: pathways could be detected, through the targeting of 12 cellular proteins (table 2 and **table S7**)  Apoptosis family. Interaction scoring obtained by HT-GPCA.(XLS)  Click here for additional data file
Genes (12): UACA, BCL2L1, HSPB1, CASP8, NR4A1, TP53, ACTN1, HSPA5, TAX1BP1, SKP2, BCL2L13, LYST

Column: ppat.1002761.s010.xls-Feuil1-Symbol
Caption: of 26 proteins including transcription factors and cofactors, activators and repressors (table 2 and **table S6**)  Transcription regulation family. Interaction scoring obtained by HT-GPCA.(XLS)  Click here for additional data file
Genes (25): COPS5, TP53, NR4A1, RUNX2, MED11, SRSF2, BAZ1A, RSF1, HOXC9, PIAS1, KAT7, PIAS4, GTF2B, NFE2L2, MGA, TBP, NMI, ZBTB38, TOB1, GPS2, ZNF84, ENO1, ZNF669, SCYL1, ZNF251

Column: ppat.1002761.s012.xls-Feuil1-Symbol
Caption: proteins, of which six are involved in mRNA processing through the spliceosome (table 2, **table S8**)  RNA processing family. Interaction scoring obtained by HT-GPCA.(XLS)  Click here for additional data file
Genes (9): PRPF31, SRSF7, TRUB1, CHERP, SPOP, SRSF2, DDX56, SRSF1, PCBP1

Column: ppat.1002761.s005.xls-Feuil1-Unnamed_0
Caption: or LCE2-PPI. LCE2-PPI were extracted from the VirHostNet [13], virusMINT [14] and PubMed databases (**Table S1**)  Literature curated interactions (LCI). List of interactions found for the HPV E2 proteins in the VirHostNet and virusMINT and PubMed databases. The circles (°) represent interactions only found by literature mining. The number 1 symbolizes a demonstrated interaction, while 0 stands for a non-detected interaction. The number of LCE2-PPI represented in our GS dataset is indicated.(XLS)  Click here for additional data file
Genes (47): TP53, EP400, SF1, SRSF1, GTF2B, TBP, C1QBP, SP1, CCHCR1, POMP, CEBPB, TAF6, TAX1BP1, SMARCB1, DDX11, CDH1, MDM2, SRSF2, TMF1, BTBD1, SRSF7, CUL3, TOP1, TAF7, PPME1, CASP8, NAP1L1, EP300, PLK1, BTBD2, SMN1, OAZ1, SNRNP70, TRA2B, KIF20A, KAT2B, BRD4, TOPBP1, AP3D1, BRCA1, TNPO3, CEBPA, CDC20, TAF1, NR4A1, KDM5C, HOXC9

Column: ppat.1002761.s009.xls-rawdataset-Symbol
Caption: tested, 23 (19%) did not engage detectable interaction with any of the E2 proteins (**Table S5**)  Total HT-GPCA interaction dataset. Table representing the Normalized Luminescence Ratio (NLR) calculated for the 1,452 interactions (12 E2 proteins and 121 cellular proteins) tested. In bold, the gold standards.(XLS)  Click here for additional data file
Genes (117): ITGB4, KAT7, SRSF1, CLDN7, MAP1S, KIF20A, SKP2, TBP, MSRB1, FN1, DDX56, SPTAN1, AREG, FAM53C, BAZ1A, ZNF251, ZNF574, EIF6, PIAS3, SRSF7, NAP1L1, TOX4, PCBP1, PIAS1, POLDIP2, SLC35B1, G2E3, WWP2, AIDA, NMI, UBE2T, CEP152, PLK2, UACA, BCL2L1, TP53, SRSF2, LCN2, ENO1, TRIM28, RUNX2, MT2A, NRBP1, POMP, GTF2B, CTSB, MED11, HUWE1, SPATS2, KRT6A, SPOP, ARFIP2, PMM2, ROMO1, HLA-C, HOXC9, VPS39, COL27A1, UBA1, AURKB, GPS2, GGA1, SCYL1, RAB3IP, FBXO22, CALM2, TRIM29, CAPNS1, NFE2L2, ZBTB38, HSPA5, XPO1, HSPB1, PTK2B, TEX10, TRUB1, KRT81, PDIA3, ZNF84, PDIA4, TOB1, EZH2, CDIPT, ACTN1, PSMA2, UBE2K, IK, CDCP1, DDX11, CLTA, TAX1BP1, DERL2, PRPF31, COPS5, CEP350, MGA, PPME1, SRP68, NECTIN1, AP3D1, BTBD1, CDC20, TIPIN, ORC3, BRD4, TSN, LYST, ZNF669, CASP8, PIAS4, EEF1G, BCL2L13, C1QBP, RSF1, CHERP, VPS52, NR4A1

Column: ppat.1002761.s007.xls-Feuil1-prey_bait
Caption: corresponding to 138 distinct Y2H interactions obtained through 1,135 sequenced PPI (Figure S1 and **Table S3**)  Y2H data. List of selected Y2H sequenced PPI (or Interactor Sequence tag, IST) detected for each of the E2 protein.(XLS)  Click here for additional data file
Genes (98): LYST, TP53, TOX4, SPATS2, HUWE1, CAPNS1, ITGB4, UBE2T, ZNF669, CDIPT, COL27A1, CLDN7, KRT6A, C1QBP, TRIM28, TOB1, ZNF574, PIAS1, CEP152, RUNX2, NRBP1, EZH2, ACTN1, SRSF1, TEX10, IK, GPS2, AURKB, CEP350, TSN, PRPF31, FBXO22, UBE2K, RSF1, NMI, PCBP1, PIAS4, AP3D1, AREG, NFE2L2, ZNF251, MED11, SPOP, COPS5, PDIA4, G2E3, TEFM, LCN2, KAT7, PSMA2, MAP1S, HSPB1, RAB3IP, MGA, TRUB1, AIDA, DERL2, SCYL1, SRP68, BAZ1A, HSPA5, ROMO1, CTSB, XPO1, PDIA3, GGA1, PTK2B, ENO1, UBA1, SLC35B1, MYG1, PLK2, ORC3, BCL2L1, PIAS3, CDCP1, ZBTB38, ARFIP2, VPS39, TIPIN, CALM2, DDX56, KRT81, PMM2, NECTIN1, TRIM29, POLDIP2, CLTA, MT2A, ESRRA, BCL2L13, SPTAN1, FN1, UACA, WWP2, FAM53C, CHERP, ZNF84

Column: ppat.1002761.s007.xls-Feuil1-Unnamed_1
Genes (68): GPS2, POLDIP2, TEX10, EZH2, COPS5, EEF1G, TOX4, RAB3IP, ENO1, CALM2, HUWE1, MSRB1, ZNF84, HSPA5, FN1, NMI, CLDN7, ESRRA, PLK2, NRBP1, C1QBP, NECTIN1, ZNF251, PRPF31, UBA1, SLC35B1, PTK2B, UBE2T, UBE2K, TOB1, ZNF669, CDCP1, MYG1, RSF1, ACTN1, KRT81, BCL2L1, XPO1, PDIA3, CEP350, HLA-C, PDIA4, FAM53C, GGA1, SPTAN1, ROMO1, LYST, AP3D1, SPOP, RUNX2, AURKB, TP53, CDIPT, FBXO22, CLTA, SRSF1, TRIM28, SPATS2, WWP2, ITGB4, ZNF574, VPS39, CHERP, BCL2L13, MED11, DDX56, G2E3, VPS52

Column: ppat.1002761.s008.xls-Feuil1-Symbol
Caption: known E2 interactions (LCE2-PPI), 28 interactions (72%) were recovered by HT-GPCA (Figure 2A and **Table S4**)  HT-GPCA interaction dataset between E2 proteins and the gold standards. Matrix of Normalized Luminescence Ratio (NLR) between the 24 gold standards (positive controls) and the 12 E2 proteins. In bold are represented the gold standards identified in the Y2H screen. The asterisks (*) represent interactions described in the literature (LCE2-PPI).(XLS)  Click here for additional data file
Genes (24): TP53, EIF6, SRSF1, TAX1BP1, AP3D1, NR4A1, NAP1L1, KIF20A, TBP, PPME1, HOXC9, DDX11, GPS2, SRSF7, CASP8, SRSF2, C1QBP, CDH1, SKP2, CDC20, POMP, GTF2B, BTBD1, BRD4
